Source: Rummagene, which extracts columns of genes from supplementary tables. Genes are given as human symbols even where the study used another organism, and not in the table's order.

Genes (16): TUBB6, SLC5A2, SERTAD3, RPL36A-HNRNPH2, PDGFRL, FXYD2, CERKL, FUBP1, SPDYA, BSCL2, DEGS2, CHRNE, LTB, FHIP1A, FAM161B, TMEM200B
Column: ijms-24-08854.nxml--Ensembl_ID
Caption: DETs most profoundly regulated in blood HS Thmem cells (Figure 1d, Table 2 and **Table 3**)  Top 20 down-regulated DETs of Thmem cells from HS patients compared to Thmem cells from healthy participantsSLC5A2CERKLPDGFRLSPDYARPL36A-HNRNPH2FAM161BRPS18FAM160A1DEGS2BSCL2FUBP1TMEM200BCHRNEFXYD2LTBAP002990.1AC008770.2TUBB6SERTAD3CUTA

Genes (18): DEGS2, TUBB6, BSCL2, CUTA, FXYD2, SERTAD3, SPDYA, RPS18, FUBP1, CERKL, CHRNE, FAM161B, FHIP1A, LTB, PDGFRL, SLC5A2, TMEM200B, RPL36A-HNRNPH2
Column: ijms-24-08854.nxml--Gene_Name

Paper: PMC10219182
